Paper: PMC10334451
Source: Rummagene, which extracts columns of genes from supplementary tables. Genes are given as human symbols even where the study used another organism, and not in the table's order.

Column: main.pdf-6-Unnamed_9
Genes (28): JAK3 NTRK3 APC ATM EZH2 AR ERBB2 NTRK1 TERT FLT3 CDH1 TP53 PIK3CA BRCA1 EGFR ESR1 FBXW7 BRCA2 PTEN SMAD4 NFE2L2 JAK2 RB1 MLH1 NF1 RIT1 CDKN2A CCNE1

Column: main.pdf-7-Unnamed_16
Genes (22): AR PTEN JAK3 RIT1 TP53 NTRK1 CDKN2A NTRK3 NF1 ESR1 MLH1 ATM EGFR EZH2 APC CCNE1 CDH1 TERT SMAD4 RB1 NFE2L2 FLT3
